Source: Rummagene, which extracts columns of genes from supplementary tables. Genes are given as human symbols even where the study used another organism, and not in the table's order.

Genes (11): NUDCD3, CNOT12, TPM2, USP19, COL12A1, TMEM119, THOC5, FAM3C, CLTB, APIP, CPSF7
Column: path0231-0388.nxml--Gene
Caption: next aim was to determine the molecular pathways responsible for the altered behaviour of **2**  Proteins differentially expressed between controlk/d and 26k/d fibroblasts (false discovery rate < 0.1). Immortalized breast fibroblasts were virally transduced to reduce expression of miR-26b (26k/d) or were control transduced (controlk/d). Label-free quantitative protein mass spectrometry was performed on triplicate flasks of the two cell lines. Fold changes were calculated using mean expression levels in triplicate controlk/d samples and triplicate 26k/d samplesTMEM119NUDCD3TPM2FAM3CCLTBTHOC5USP19APIPTNKS1BP1CPSF7COL12A1

Paper: PMC4030585
